Paper: PMC13629752 (part 1 of 2)
Source: Rummagene, which extracts columns of genes from supplementary tables. Genes are given as human symbols even where the study used another organism, and not in the table's order.

Column: cd-25-1171_supplementary_table_s1_suppst1.xlsx-Table_S1B-Unnamed_1
Genes (294): ACSL1, ACSM1, ACTA2, ACTC1, ACTR3C, ACVR2A, ADAM19, ADAMTS5, ADAMTS6, ADAMTSL1, ADGRG6, AKAP6, ALPK2, AMIGO2, ANKRD1, ANKS1A, ARHGAP25, ARL4C, ARMCX5, ARMH4, ARPP21, ASB11, ASB2, ASB9, ATP6V0A4, ATP8B4, B3GALT2, B3GNT8, BDNF, BHLHE40, BPIFB4, BTD, C19orf67, C1orf198, CACNG4, CALCRL, CASS4, CAVIN2, CAVIN4, CCDC154, CCN1, CCND1, CD96, CDC50B, CDH19, CETP, CHIT1, CHRM3, CHRNA6, CHRNB3, CLCNKA, CLDND2, CLEC14A, COBLL1, COL12A1, COL14A1, COL19A1, CPA4, CPED1, CR1L, CROCC2, CT55, CXCL12, CXCR4, CYP19A1, CYP2J2, DACT1, DBH, DCLK1, DCN, DDX60, DEPP1, DHRS3, DIPK2A, DMP1, DNAJB1, DRP2, DUSP10, DUSP4, DUSP6, DYRK3, DYSF, EDIL3, EDN3, EDNRA, EHD4, ELL2, EPHA3, EPHA8, EPN3, F13A1, FAM163B, FAM178B, FBLN5, FGF7, FJX1, FN1, FRAS1, FRMD6, GCAT, GLTPD2, GRAMD2B, GUCY1A2, HAPLN2, HBEGF, HDAC9, HECW2, HEPACAM2, HERPUD1, HEY1, HHIP, HOXB8, HSPB7, HTATIP2, HYKK, HYOU1, IER5, IFIT3, IGFBP5, IGLL5, IMMP2L, INPP1, IQGAP2, IRS1, ITGA4, ITGB8, KCNC4, KCNH2, KCNMA1, KCNMB4, KIF6, KLF5, KLHL41, KRR1, KRT40, L1CAM, LAMA4, LAMC2, LDB3, LIF, LIMA1, LIN7A, LIPC, LMCD1, LPAR4, LRRN1, LRRN3, MANF, MAP3K7, MCL1, MDGA1, MEGF10, MEX3B, MOGAT1, MSC, MSTN, MYBPH, MYEOV, MYH4, MYH8, MYL1, MYMK, MYRFL, NAV3, NEDD9, NFAM1, NNMT, NOG, NPPC, NPR2, NTM, NTN4, NUAK1, OLFML2B, OLFML3, OLIG2, OR9Q1, OSGIN1, OTUD1, PADI2, PALMD, PAMR1, PAPPA, PCDH19, PDCD1LG2, PDGFC, PDLIM3, PDP1, PDZRN4, PGM5, PHLDA1, PIM1, PLA2G2E, PLAC1, PLCXD2, PLK2, PNPLA3, PPME1, PPP1R14A, PRKCH, PRMT2IP, PRODH, PROM1, PTH1R, PTH2R, PTHLH, PTPRF, PTPRT, PURB, PVALB, RARRES2, RASGRF2, RASL11B, RASSF4, RBM24, RBMS3, RGS8, RHBDD1, RIPOR2, RNF122, RNF217, ROGDI, ROR1, RPS15, RUNX1, SAMD4A, SCHIP1, SECTM1, SEL1L3, SEMA3C, SEMA3D, SH3TC2, SIX1, SLC24A3, SLC38A4, SLC4A3, SLC8A1, SMIM10L2B, SMPX, SNORC, SNTB1, SOHLH2, SOX6, SPRY1, SPRY2, SPRY4, ST6GAL2, STK17B, STUM, SYNJ1, SYNPO2L, TAGLN3, TC2N, TCAF2, TENT5A, TGFB2, THSD4, TLE6, TMEFF2, TMEM119, TMEM178A, TMEM190, TMEM235, TMEM252, TMSB4X, TNC, TNFRSF18, TNFRSF19, TNNI1, TNNT3, TOX, TPM1, TRIB2, TRPV3, UBC, UBE2E3, UMODL1, VEGFC, VGLL2, VLDLR, VSIR, VTCN1, VWA3B, WFDC3, WNT10A, WNT6, WRNIP1, WWTR1, XAGE1B, YBX2, YPEL2, ZBTB18, ZNF608, ZNF804B

Column: cd-25-1171_supplementary_table_s1_suppst1.xlsx-Table_S1E-Unnamed_1
Genes (2246): AADACL2, AAR2, ABAT, ABCA3, ABCB11, ABHD14A-ACY1, ABL2, ACAD11, ACADVL, ACD, ACHE, ACIN1, ACLY, ACMSD, ACOT7, ACP2, ACR, ACSS2, ACTR10, ACTR2, ACTR6, ACTR8, ACY1, ADAM11, ADAM20, ADAM33, ADAMTS5, ADAMTS7, ADAT1, ADAT3, ADCK5, ADCYAP1R1, ADGRE3, ADH1A, ADH4, ADK, ADM5, ADRB2, ADSL, ADTRP, AFF2, AFG2A, AFTPH, AGAP4, AGAP6, AGAP9, AGMAT, AHCTF1, AHCYL2, AHSG, AIMP1, AJM1, AKAP11, AKAP19, AKAP8L, ALDH18A1, ALDH1A2, ALG1, ALKBH3, ALKBH5, ALKBH8, ALOX15, ALOXE3, ALPG, ALPK2, ALS2CL, AMBRA1, AMDHD1, AMMECR1L, AMOTL2, ANAPC2, ANGPTL1, ANK1, ANKRA2, ANKRD18A, ANKRD30B, ANKRD42, ANKRD53, ANKRD66, ANKZF1, ANO2, ANXA8L1, AOC1, AP1AR, AP3S1, AP5B1, APBA2, APBA3, APC2, APCS, APEX2, APLNR, APOF, APOL6, AQP11, AR, ARHGAP17, ARHGAP30, ARHGAP36, ARHGAP39, ARHGAP45, ARHGAP9, ARHGDIA, ARHGEF11, ARHGEF17, ARIH1, ARL6IP5, ARRB1, ARRDC4, ART3, ASAP3, ASB10, ASB12, ASB15, ASB17, ASB7, ASCL5, ASF1B, ASH2L, ASIC3, ASL, ASRGL1, ATAD2, ATAD3C, ATAD5, ATCAY, ATF7-NPFF, ATG12, ATG3, ATG4A, ATL1, ATL2, ATOH7, ATOSB, ATP2A2, ATP2B3, ATP5F1D, ATP5MJ, ATP5MK, ATP6AP2, ATP6V0D1, ATP6V0E1, ATP6V1A, ATP9B, ATRX, ATXN2L, AURKA, AUTS2, AVL9, AVP, AXDND1, AXIN1, B3GNT2, B4GALNT4, B4GALT1, BACE2, BAG6, BAIAP2L1, BAP1, BARX2, BBS12, BCKDHA, BCKDK, BCL11B, BCL2A1, BCL6B, BDKRB2, BEND6, BEST2, BET1L, BEX4, BHMT2, BICD1, BIRC6, BLID, BLOC1S3, BLTP2, BLVRA, BLVRB, BMP6, BMS1, BNC1, BOLA1, BOLA2-SMG1P6, BORA, BPIFB4, BRD7, BRD8, BRF2, BRI3, BRINP1, BRINP2, BRMS1L, BTAF1, BTBD1, BTD, BUB3, BYSL, C10orf105, C10orf120, C10orf88, C12orf57, C19orf33, C1QTNF5, C1orf122, C1orf162, C1orf35, C1orf53, C1orf54, C21orf58, C2CD2, C3orf80, C5orf47, C8A, C8G, CA5A, CA7, CACNA2D4, CACUL1, CAMK2D, CAMLG, CARD11, CARD19, CARS2, CASP14, CASP7, CASR, CATSPERD, CAV1, CBFB, CBLN4, CBX7, CBY2, CCAR1, CCDC107, CCDC125, CCDC134, CCDC137, CCDC166, CCDC62, CCDC77, CCDC83, CCDC91, CCER1, CCL18, CCL22, CCNA2, CCNB1, CCNC, CCNE1, CCNL2, CCNT1, CCR4, CCT3, CCT5, CCT6B, CD247, CD28, CD2BP2, CD300LG, CD34, CD3D, CD3E, CD40LG, CD84, CD86, CDADC1, CDC14B, CDC25A, CDC37, CDC40, CDC42, CDC42SE1, CDH7, CDHR3, CDHR5, CDIN1, CDK17, CDK8, CDK9, CDKN1B, CDKN2A, CDT1, CEACAM1, CEACAM3, CELA2A, CELSR3, CENPW, CEP295NL, CEP350, CEP43, CEP55, CEP63, CEP85L, CERKL, CERS2, CETN1, CETN2, CFAP52, CFAP68, CFAP90, CFDP1, CFHR2, CFL1, CGRRF1, CHAD, CHAT, CHCHD1, CHCHD7, CHMP1A, CHMP7, CHRAC1, CHRNB3, CHST1, CHST12, CHST14, CIAO2A, CIB1, CIMAP1B, CIMIP5, CIRBP, CIROZ, CISD2, CITED2, CIZ1, CLCC1, CLCF1, CLCN6, CLCN7, CLDN11, CLDN17, CLDN18, CLDN19, CLDN23, CLDN4, CLEC12B, CLEC3B, CLOCK, CLPP, CLTB, CMTM3, CMTM4, CMTM6, CNDP1, CNKSR1, CNKSR2, CNNM1, CNNM3, CNOT6, CNPY4, CNTF, CNTN1, CNTN2, CNTROB, COG8, COLEC10, COLGALT2, COMMD10, COMMD8, COMTD1, COP1, COPB1, COPB2, COPG1, COQ8B, CORO7, COTL1, CPA4, CPEB2, CPEB4, CPLANE1, CPNE5, CPNE9, CPT2, CRAMP1, CRB1, CREBBP, CRHR2, CRNKL1, CROCC, CRTC1, CRYAB, CSGALNACT2, CSNK2A2, CSPP1, CSRNP3, CST11, CST9L, CTBP2, CTDP1, CTDSPL, CTDSPL2, CTHRC1, CTR9, CTSD, CTSH, CTSZ, CUL2, CUTA, CWC25, CXCL1, CXCL8, CXorf38, CYB561D1, CYB5R4, CYP11A1, CYP27C1, CYP2D6, CYSLTR1, CYSRT1, DBF4, DCAF16, DCAF4, DCAF8L2, DCC, DCST1, DCTN1, DCTN4, DCUN1D3, DCXR, DDB1, DDIT4, DDX11, DDX18, DDX3X, DDX51, DDX6, DEF8, DEFB112, DEFB116, DEFB126, DEGS2, DENND2D, DENND5A, DEXI, DFFB, DGKZ, DGUOK, DHRS7, DHX29, DHX38, DHX57, DIAPH1, DLG1, DLG2, DLX2, DLX5, DLX6, DMC1, DMPK, DMRT2, DMRTA2, DNAAF10, DNAAF5, DNAAF6, DNAH2, DNAJA3, DNAJB5, DNASE2B, DNHD1, DNM2, DNPH1, DOK2, DOLK, DONSON, DOP1B, DPEP3, DPH1, DPP4, DPPA2, DPYD, DR1, DRAP1, DSCAM, DSCC1, DTX1, DTX3, DTX3L, DUSP15, DUSP22, DUSP28, DUSP3, DUSP6, DVL1, DYDC2, DYM, E2F7, EAF1, EARS2, EBI3, EBPL, ECEL1, ECHDC2, EDC4, EDEM1, EEF1AKMT1, EEF1B2, EEF2, EEF2KMT, EFCAB9, EFTUD2, EGLN3, EIF1, EIF2AK2, EIF2S2, EIF3D, EIF3I, EIF3J, EIF3L, EIF4A3, EIF4E, EIF6, ELF3, ELL2, ELMO3, ELOF1, ELOVL1, ELOVL6, ELOVL7, ELP1, ELP5, ELP6, EML3, ENSA, ENTHD1, ENTPD4, EOLA1, EPB42, EPHA8, EPHB6, EPPIN-WFDC6, EPS8L3, EPYC, ERC2, ERICH1, ERN2, ERV3-1, ERVV-1, ERVV-2, ESRRA, ETF1, ETV4, EVA1C, EVI5L, EVX1, EXOC3L4, EXOC7, EXOC8, FABP1, FADS6, FAF2, FAM107A, FAM162A, FAM162B, FAM174A, FAM204A, FAM24B, FAM3C, FAM3D, FAM47A, FAM89A, FAM90A1, FAM90A26, FAM9A, FANCM, FAP, FAXDC2, FBF1, FBLIM1, FBP1, FBXL18, FBXL8, FBXO39, FBXO4, FBXW7, FCF1, FCGR2B, FCGR2C, FCMR, FCRL4, FDX2, FDXACB1, FGD5, FGF10, FGF17, FGF19, FGF2, FGF21, FGF7, FGF8, FGFBP3, FH, FHIP1B, FHIP2B, FHOD1, FKBP5, FKBP9, FLII, FLNC, FLOT1, FMNL2, FMNL3, FMOD, FNDC8, FNTB, FOXC1, FOXJ1, FOXK1, FOXO3, FOXP2, FOXP3, FRAS1, FRMD1, FRMD8, FRMPD2, FRRS1, FSIP2, FTH1, FUBP3, FUNDC2, FXYD6, FYB2, FYN, FZD6, FZR1, GABRE, GABRR2, GAGE1, GAGE12B, GAGE12C, GAGE12D, GAGE12E, GAGE12F, GAGE12G, GAGE13, GAGE2A, GAK, GALNT13, GALNT2, GALNT3, GALNT6, GALR2, GALT, GAN, GAPVD1, GARIN5A, GARS1, GAS1, GATA5, GATAD1, GATAD2A, GATAD2B, GATB, GBE1, GBP7, GCM1, GCN1, GDI2, GEMIN6, GFRA2, GGA3, GGN, GGT1, GIMAP8, GINS3, GJA4, GJC2, GLB1L2, GLI3, GLIS2, GLIS3, GLRA1, GLRX5, GLT8D2, GLUD2, GLYATL3, GML, GMNN, GMPPA, GMPR, GNA11, GNAZ, GNB1L, GNG2, GNL3, GNPDA1, GNS, GOLGA6L6, GOLGA8N, GOLGB1, GOLM2, GOLPH3, GP5, GPATCH1, GPATCH3, GPCPD1, GPR141, GPR149, GPR150, GPR160, GPR161, GPR17, GPR27, GPR78, GPRC5B, GPS1, GPSM3, GREB1, GRIK5, GRIN3A, GRIN3B, GRK2, GRK6, GRM1, GRWD1, GSC, GSDMD, GSS, GSTM1, GSTM5, GSTO1, GSTO2, GSX1, GTF2B, GTF2E1, GTF2E2, GTF2F2, GTF2IRD2, GTF2IRD2B, GTPBP8, GUCA1C, GUCY2C, GUK1, GULP1, GYS1, H2AC25, H2BC13, H2BC14, H2BC18, H2BC4, H3-3B, H3C11, H4C6, HACD4, HACL2, HAND1, HAO2, HAPLN2, HAPSTR1, HARS1, HARS2, HAT1, HAUS5, HAUS6, HCRT, HCRTR1, HDAC8, HDHD5, HDIP1, HDLBP, HEATR1, HEATR3, HEPN1, HGD, HHAT, HIBCH, HIC2, HIGD2A, HIP1, HIPK1, HIRA, HLA-C, HLA-DPA1, HMGB1, HMOX2, HNMT, HNRNPA1, HNRNPA1L2, HNRNPC, HNRNPH3, HNRNPU, HNRNPUL1, HNRNPUL2, HORMAD2, HOXA3, HOXB6, HOXB7, HOXB9, HOXC9, HOXD1, HOXD10, HOXD11, HPS3, HPX, HRH3, HRH4, HRK, HSD11B2, HSD17B3, HSD17B7, HSP90AB1, HSPA14, HSPA1L, HSPA2, HSPA5, HSPA8, HSPBP1, HSPH1, HTR3B, HYCC2, HYI, HYLS1, HYOU1, IARS1, ICA1L, ICAM2, ICE1, IDE, IER2, IER3IP1, IFITM3, IFT27, IFT46, IFT70A, IGDCC4, IGFALS, IGFBP4, IL10RA, IL17C, IL18BP, IL1RAPL2, IL20RB, IL21, IL24, IL4I1, ILDR1, ILF2, ILK, IMMP1L, IMP3, INCA1, ING4, INKA1, INMT, INO80B, INO80C, INO80E, INPP5F, INPPL1, INTS10, INTS4, IPMK, IQCF6, IRAK1, IRAK4, IRS4, ISM2, ITGA5, ITGAV, ITGB6, ITGB7, ITPRID1, JAG1, JAK1, JAKMIP3, JAM3, JMJD4, JPH1, JTB, JUN, KANK2, KAT2A, KAT5, KATNAL1, KCND3, KCNG4, KCNH6, KCNIP2, KCNIP3, KCNJ10, KCNJ12, KCNJ2, KCNK16, KCNK17, KCNN1, KCNV1, KCTD10, KCTD5, KCTD9, KDELR2, KDM3A, KDM6A, KEAP1, KHDC4, KIAA1143, KIAA1191, KIAA1210, KIF17, KIF18A, KIF18B, KIF1C, KIF23, KIF2C, KIF6, KIRREL1, KL, KLC4, KLF10, KLF14, KLF7, KLHDC2, KLHL17, KLHL22, KLHL30, KLHL8, KLK12, KLK14, KLRC4-KLRK1, KLRD1, KLRK1, KMT2B, KMT2D, KMT5A, KNG1, KRI1, KRIT1, KRR1, KRT14, KRT17, KRT26, KRT34, KRT73, KRT9, KRTAP10-1, KRTAP10-10, KRTAP9-7, KRTDAP, L1TD1, L3MBTL3, L3MBTL4, LAIR2, LAMC3, LAPTM4A, LARGE2, LBHD1, LBP, LBX2, LCE1B, LCE1C, LCMT1, LCN15, LCN9, LCP2, LDB2, LDHA, LDHB, LDHC, LEFTY1, LEFTY2, LEMD1, LENG1, LENG8, LETM1, LGALS14, LGALS7B, LHB, LHCGR, LHFPL4, LHX3, LHX4, LHX5, LIAS, LIF, LIME1, LIMK2, LIN28A, LIN54, LINGO3, LIPT2, LMO1, LMTK1, LOC102724197, LOC102724428, LOXL1, LPL, LRFN4, LRIG1, LRIT1, LRP6, LRRC2, LRRC27, LRRC3, LRRC32, LRRC49, LRRC71, LRRC73, LRRC75A, LRRD1, LRRFIP2, LRRK2, LRRTM3, LSM12, LSM2, LSM3, LSM4, LSP1, LSS, LTB4R2, LYLDT1, LYNX1-SLURP2, LYPD2, LYSMD2, MAB21L4, MADCAM1, MAEA, MAGEB3, MAGEB4, MAGI1, MAGOH, MAGOHB, MAL, MAN1B1, MANBA, MANBAL, MAP2, MAP2K2, MAP3K7CL, MAP7D2, MAPK14, MAPK15, MARCHF1, MARCHF5, MARCO, MARS2, MARVELD2, MAS1L, MATN3, MAVS, MB, MBD2, MBTPS1, MC3R, MCCC1, MCF2L, MCM3AP, MCM9, MCOLN2, MCPH1, MCRIP1, MCTS1, MDK, MDN1, MED13, MED13L, MED15, MED18, MED22, MED25, MED28, MED30, MED6, MED7, MED8, MEGF9, MEN1, MEPCE, MEST, METAP2, METRNL, METTL23, METTL27, MEX3B, MEX3D, MFN2, MFNG, MFSD6L, MGST1, MID1IP1, MID2, MIEF2, MIF4GD, MIIP, MIS18A, MIX23, MKRN2OS, MLN, MLST8, MLYCD, MMAB, MMP15, MMP17, MORF4L1, MORN2, MOS, MOSPD3, MPHOSPH8, MPIG6B, MPRIP, MPZ, MRAP, MRGBP, MRGPRX1, MRI1, MRM2, MRPL10, MRPL12, MRPL15, MRPL17, MRPL27, MRPL33, MRPL35, MRPL44, MRPL49, MRPL51, MRPS16, MRPS24, MRPS26, MRPS27, MRPS28, MRPS34, MS4A8, MSANTD3, MSANTD3-TMEFF1, MST1, MSX1, MT2A, MTERF3, MTFMT, MTO1, MTPAP, MTX1, MUC21, MUC22, MUSTN1, MVD, MVK, MXI1, MXRA7, MYBBP1A, MYCN, MYDGF, MYH15, MYH9, MYL4, MYL6B, MYO5B, MYO6, MZT2B, N4BP2L1, NAA10, NAA15, NAA50, NACAD, NAF1, NAIP, NALF2, NAP1L1, NAP1L4, NAPSA, NAT10, NAV1, NBAS, NBEAL1, NCCRP1, NCOA1, NDN, NDUFA10, NDUFA11, NDUFAB1, NDUFAF1, NDUFB5, NDUFB7, NDUFS5, NDUFS7, NEDD4, NEDD8, NEDD9, NEFH, NEK10, NELFCD, NELL2, NEMP2, NEUROD1, NF2, NFE2, NFIX, NFKBIA, NFKBIE, NFKBIZ, NFS1, NFU1, NHS, NKX2-3, NKX3-2, NLRC4, NME8, NMNAT1, NMRK1, NMUR2, NOAZFP, NOC3L, NOC4L, NODAL, NOL11, NONO, NOP9, NOSIP, NOX4, NPC1L1, NPEPL1, NPEPPS, NPLOC4, NPM1, NPTX2, NR0B1, NR0B2, NR5A2, NRIP2, NSD3, NSG1, NSL1, NSUN4, NSUN7, NT5C1B-RDH14, NTF4, NUAK1, NUCB1, NUCKS1, NUDC, NUDT13, NUDT14, NUDT16L1, NUF2, NUMB, NUMBL, NUP188, NUP50, NUSAP1, NUTM2G, NVL, NXF1, NYAP2, OC90, OCM2, OGA, OGFR, OGT, OIP5, OLFML3, OMA1, OMD, OMP, OPN3, OPRM1, OR10H2, OR10P1, OR11H6, OR13C9, OR1D4, OR1D5, OR1E1, OR1N1, OR2A14, OR2A7, OR2B6, OR4A5, OR4C46, OR4D10, OR4D2, OR4D6, OR51A7, OR51D1, OR51L1, OR51S1, OR52K2, OR5AK2, OR5D13, OR5F1, OR5J2, OR5T2, OR6B3, OR6C4, OR6F1, OR6K6, OR6M1, OR6N1, OR7A17, OR7C1, OR7G3, OR8B12, OR8J3, OR9Q1, ORAI2, ORC5, ORM2, OSBPL1A, OSBPL6, OSER1, OTUD3, OTUD7A, OVCA2, OXLD1, P2RX5, P2RY1, P2RY8, P3H1, P3R3URF-PIK3R3, P4HTM, PABIR3, PABPC1L2A, PABPC1L2B, PACC1, PACS1, PAFAH1B1, PAK5, PALM, PAM, PAM16, PANX3, PAPSS1, PARK7, PATE1, PATE3, PAX5, PAX7, PAXBP1, PBOV1, PC, PCBP2, PCCB, PCDH1, PCDH10, PCDHA1, PCDHB15, PCDHGA8, PCNX3, PDCD11, PDCD2L, PDE2A, PDE3A, PDE4B, PDGFC, PDGFRA, PDHA1, PDSS2, PDZD7, PDZK1IP1, PDZRN3, PEG3, PELI3, PEPD, PES1, PET117, PEX1, PEX5L, PEX7, PFDN4, PFDN6, PGAM5, PGBD4, PGD, PGGHG, PGPEP1L, PHB1, PHF20, PHF23, PHKG2, PHLDB1, PHOX2A, PHRF1, PI15, PI4KB, PIAS1, PIERCE1, PIEZO1, PIGB, PIGQ, PIGV, PIK3CB, PIK3CG, PIK3R3, PIM3, PIP4K2C, PIP5KL1, PIPOX, PITHD1, PKP4, PLA2G4E, PLA2G4F, PLAA, PLAT, PLBD1, PLCB1, PLCB3, PLCL1, PLCXD3, PLEKHA8, PLEKHG6, PLEKHH1, PLEKHH3, PLK3, PLK5, PLOD3, PLVAP, PLXDC1, PLXNB2, PLXNB3, PMP22, PMS2, PNKD, PNO1, PNPLA2, PNPLA6, PODNL1, PODXL, POGLUT3, POLD1, POLD2, POLD4, POLR1A, POLR1E, POLR1F, POLR2D, POLR2E, POLR2L, POLR3A, POLR3E, POLRMT, POMGNT2, POMT2, POPDC1, POPDC2, POT1, POU3F3, POU4F1, PPAN, PPARGC1B, PPIF, PPM1N, PPP1R2, PPP1R27, PPP1R9A, PPP2CA, PPP2R3C, PPP2R5B, PPP4C, PPP4R3A, PPP6R3, PPTC7, PPWD1, PRAC1, PRAME, PRAMEF10, PRAMEF33, PRB2, PRCC, PRDM12, PRDM2, PRDX1, PRDX6, PRELID3A, PRICKLE1, PRIMA1, PRIMPOL, PRKAA1, PRKAB2, PRKAG2, PRKCE, PRKCH, PRKG2, PRLHR, PRMT5, PRNP, PRODH2, PRPF38A, PRPF40A, PRR18, PRR5, PRRC1, PRRC2C, PRRX2, PRSS12, PRSS36, PRSS38, PRSS53, PRSS57, PRSS58, PRTG, PRTN3, PSD2, PSG11, PSG4, PSIP1, PSMA4, PSMC6, PSMD3, PSME4, PSMG3, PTEN, PTGR1, PTGS1, PTOV1, PTPMT1, PTPN23, PTPN7, PTPRC, PUF60, PUS7L, PXDNL, PXMP2, QKI, QNG1, QRICH1, QTRT2, RAB11FIP3, RAB24, RAB30, RAB3D, RAB3IP, RAB40AL, RAB40B, RAB42, RAB5C, RAB6A, RAB8B, RABAC1, RABEP1, RABGAP1, RAC2, RACK1, RAD1, RAD51B, RAD52, RAI1, RALGAPB, RALGDS, RAN, RAP2B, RARS1, RASD1, RASIP1, RASSF2, RASSF6, RBKS, RBM10, RBM15, RBM28, RBM33, RBM4, RBM44, RBM47, RBM4B, RBM6, RBM8A, RBMS1, RBPJL, RBPMS, RBSN, RCC2, RDH11, REC8, RELL2, REPIN1, RERE, RETN, RFC3, RFPL1, RFX1, RFX6, RGPD1, RGS2, RHBDF2, RHBDL1, RHD, RHOC, RHOD, RHOJ, RHOT2, RHOV, RIBC1, RIC1, RIC8B, RIDA, RILP, RILPL1, RING1, RIOK2, RIPOR2, RIPPLY3, RIT1, RMDN1, RMDN3, RNF122, RNF126, RNF130, RNF135, RNF149, RNF166, RNF20, RNF212, RNF40, RNF7, ROM1, RORA, RPAIN, RPAP1, RPE, RPL13A, RPL19, RPL23, RPL35A, RPL36AL, RPL38, RPL5, RPL6, RPL7, RPL7A, RPP38, RPP40, RPRD2, RPS10, RPS10-NUDT3, RPS19, RPS26, RPS27, RPS4X, RPS5, RPS6KA5, RPS6KB1, RPS6KB2, RPUSD4, RRM1, RRP8, RRS1, RSPH6A, RTEL1, RTF2, RTL3, RTN1, RUNDC3A, RUVBL1, RXRB, S100A4, S1PR1, SAAL1, SAC3D1, SACK1C, SACK1H, SAMSN1, SARDH, SART1, SART3, SBF1, SBNO1, SBSPON, SCAF1, SCAF4, SCAMP5, SCGB1C1, SCGB1C2, SCNN1D, SCNN1G, SCOC, SCUBE3, SDC3, SDF2, SDHD, SEC23IP, SEC24A, SEC24C, SEC61B, SELENOP, SEMA3A, SEMA3E, SEMA3G, SERPINA4, SERPINB6, SERPINF1, SETD5, SETD6, SEZ6, SF1, SF3A1, SF3A2, SF3A3, SF3B1, SF3B5, SFRP1, SFXN3, SGF29, SGPL1, SH2D2A, SH2D3A, SH3PXD2A, SHH, SHISA2, SHROOM4, SIGLEC6, SIK1, SIK3, SINHCAF, SIRT2, SIT1, SIVA1, SIX4, SKAP1, SLAMF1, SLAMF7, SLAMF9, SLC12A1, SLC13A4, SLC16A1, SLC16A7, SLC18A3, SLC1A4, SLC22A13, SLC22A2, SLC22A25, SLC22A8, SLC22A9, SLC25A1, SLC25A27, SLC25A29, SLC25A30, SLC25A4, SLC25A45, SLC25A47, SLC28A2, SLC31A2, SLC32A1, SLC33A2, SLC35B2, SLC35F6, SLC36A1, SLC38A4, SLC38A5, SLC38A9, SLC39A13, SLC39A3, SLC39A5, SLC3A2, SLC45A2, SLC4A1AP, SLC4A4, SLC52A1, SLC5A2, SLC5A6, SLC6A12, SLC6A17, SLC6A4, SLC71A1, SLC7A1, SLC7A6OS, SLC9A4, SLC9A6, SLCO4A1, SLIT1, SLTM, SLURP2, SLX4, SMARCA1, SMARCA5, SMARCAL1, SMARCD1, SMC3, SMC6, SMCO3, SMCO4, SMG6, SMIM22, SMNDC1, SMO, SMR3A, SMYD2, SMYD3, SNAPC4, SND1, SNRPA, SNRPB, SNRPD3, SNRPF, SNX12, SNX18, SOCS3, SOD1, SORCS3, SORD, SOX11, SOX7, SOX8, SP1, SP100, SP140L, SP7, SPACA4, SPACA9, SPAG11A, SPAG11B, SPAST, SPATA18, SPATA20, SPATA24, SPATA25, SPATA31A3, SPATA31A7, SPATA31C1, SPATA6L, SPC24, SPCS2, SPDYC, SPDYE10, SPDYE11, SPDYE12, SPDYE13, SPDYE14, SPDYE15, SPDYE17, SPDYE8, SPDYE9, SPESP1, SPG21, SPHK1, SPICE1, SPIN2A, SPIN2B, SPINK7, SPINT2, SPIRE2, SPNS2, SPNS3, SPOUT1, SPPL2A, SPRING1, SPRY4, SPSB2, SPTAN1, SPTBN1, SQOR, SRA1, SRBD1, SRCAP, SRD5A3, SREBF1, SRRD, SRSF10, SRSF2, SS18L1, SSBP1, SSBP4, SSC4D, SSH1, SSTR2, SSX2, SSX2B, SSX7, ST20-MTHFS, ST8SIA3, STAC2, STARD7, STARD9, STATH, STH, STK31, STK35, STK40, STMN3, STPG2, STRN4, STS, STUM, STX10, STX2, STX5, STX7, STX8, SUFU, SUGCT, SUGP1, SUPT20H, SUPT5H, SVEP1, SYDE2, SYMPK, SYNJ2BP, SYNJ2BP-COX16, SYNPO, SYP, SYT12, SYT8, SYTL4, SZRD1, TAC3, TACC3, TACO1, TADA2B, TADA3, TAF12, TAF1C, TAF5L, TAF7L, TAF8, TAF9, TAF9B, TAFA1, TAFAZZIN, TAMALIN, TANK, TASOR2, TAT, TATDN3, TBC1D10B, TBC1D14, TBC1D15, TBC1D30, TBC1D31, TBC1D5, TBCA, TBCB, TBL1Y, TBPL1, TBX18, TBX20, TBX3, TBX4, TCAF1, TCEAL2, TCEAL3, TCEANC2, TCF20, TCF7L1, TCF7L2, TCHH, TCN1, TCN2, TDRD5, TEDC1, TEFM, TEK, TENM1, TEX19, TEX22, TFAP2B, TFEB, TFF2, TFPI, TFR2, TGFB1I1, TGFBRAP1, TGIF2-RAB5IF, TGM7, THAP10, THAP3, THEM5, THOC2, THOC3, THRAP3, TIE1, TIGD2, TIMM23, TINAG, TIPE1, TIPRL, TLCD2, TLE1, TLE4, TLR3, TM7SF2, TMCO2, TMED10, TMEM107, TMEM119, TMEM126B, TMEM135, TMEM138, TMEM150B, TMEM167A, TMEM177, TMEM178A, TMEM183A, TMEM185B, TMEM234, TMEM239, TMEM260, TMEM270, TMEM39B, TMEM59, TMEM72, TMLHE, TMOD4, TMPO, TMPRSS11D, TMPRSS11F, TMSB10, TMTC2, TMUB1, TNFRSF12A, TNFSF4, TNIP3, TNKS, TNN, TNR, TNRC18, TNXB, TOB2, TOE1, TOMM20L, TOP1, TOP3B, TOR1AIP1, TOX4, TP53RK, TPH2, TPM2, TPR, TPRG1L, TPSAB1, TPSB2, TRABD2B, TRADD, TRAF4, TRAF5, TRAM1L1, TRAPPC1, TRAPPC12, TRIAP1, TRIB2, TRIM27, TRIM31, TRIM39-RPP21, TRIM41, TRIM44, TRIM47, TRIM58, TRIM59, TRIM60, TRIML1, TRMO, TRMT1L, TRPV2, TRPV6, TRRAP, TSC2, TSC22D3, TSEN54, TSG101, TSPAN5, TSPYL4, TSPYL5, TSSK3, TSSK6, TTBK1, TTC34, TTC36, TTC7B, TTC9, TTLL3, TUBA3C, TUBA3E, TUBB2A, TUBB4A, TUBGCP3, TUBGCP5, TUBGCP6, TUSC2, TUT4, TVP23A, TWNK, TXN, TXN2, TYW1, U2AF2, UBALD2, UBASH3A, UBE2D3, UBE2I, UBE2L3, UBE2M, UBE2N, UBE2S, UBE2Z, UBE4B, UBL5, UBQLN3, UBR3, UBR4, UBTF, UBXN1, UFSP1, UGP2, ULBP3, UNC119B, UNKL, UPF3A, UPK2, UQCC1, UQCC6, UQCR10, UQCRB, URGCP, USH1G, USH2A, USHBP1, USP14, USP26, USP4, USP9X, USPL1, UTP15, UTP20, UTP3, UVSSA, VASN, VEGFD, VGF, VILL, VIRMA, VMA21, VN1R2, VPREB1, VPS26C, VPS36, VPS52, VPS8, VSIG10L, VSIR, VTCN1, WARS1, WARS2, WBP1, WDR1, WDR17, WDR33, WDR72, WDR73, WDR75, WFS1, WIF1, WNT5B, WNT9A, WSB1, WWC2, XAGE2, XBP1, XIRP1, XIRP2, XKR6, XKR8, XPO4, XPO6, YAF2, YAP1, YPEL4, YPEL5, YWHAH, YWHAQ, YY1, YY2, ZBED4, ZBTB16, ZBTB26, ZBTB48, ZBTB7A, ZC3H13, ZC3H15, ZC3H3, ZC3H4, ZC3H7A, ZC3HC1, ZCCHC3, ZDBF2, ZDHHC11, ZDHHC22, ZDHHC7, ZEB1, ZFP36L1, ZFYVE16, ZHX1, ZKSCAN7, ZMAT1, ZMYM3, ZMYND8, ZNF106, ZNF135, ZNF141, ZNF157, ZNF174, ZNF185, ZNF197, ZNF221, ZNF223, ZNF226, ZNF254, ZNF273, ZNF280C, ZNF317, ZNF319, ZNF354A, ZNF358, ZNF398, ZNF410, ZNF431, ZNF442, ZNF461, ZNF493, ZNF496, ZNF511, ZNF511-PRAP1, ZNF543, ZNF564, ZNF57, ZNF570, ZNF580, ZNF600, ZNF605, ZNF621, ZNF622, ZNF641, ZNF660-ZNF197, ZNF667, ZNF676, ZNF701, ZNF710, ZNF730, ZNF738, ZNF75D, ZNF763, ZNF765, ZNF784, ZNF799, ZNF827, ZNF829, ZNF831, ZNF841, ZNHIT2, ZNRD2, ZPBP2, ZRANB2, ZRSR2, ZSCAN21, ZSCAN25, ZSCAN30, ZSCAN31, ZSCAN32, ZSWIM2, ZWILCH, ZZZ3
